Paper: PMC11268849
Gene lists read by software from the paper's tables and supplementary files (Rummagene). Names were converted to human gene symbols, whatever the organism studied; row order is not kept.

Column: nss-16-989.nxml-Table_2-Loci
Genes (27): ABO ACADS CEBPA CXCR5 DAW1 DCAF1 FCER1G FOSL2 GATA3 GSDMB ID2 IL21 IL33R IL7R JAZF1 LPP LRRC32 LRRIQ3 MYC NFKB1 PLCL1 RORA RTF1 TNFSF11 TTC6 WDR36 ZBTB10
